Paper: PMC12781106
Source: Rummagene, which extracts columns of genes from supplementary tables. Genes are given as human symbols even where the study used another organism, and not in the table's order.

Column: am5c20696.nxml-2-gene
Genes (5): GAPDH, SPP1, BGLAP, RUNX2, BMP2
